Source: Rummagene, which extracts columns of genes from supplementary tables. Genes are given as human symbols even where the study used another organism, and not in the table's order.

Genes (10): COL9A3 GRIN1 GRP KRT6A LEUTX MYL1 RIPPLY3 SP7 TNNC2 TNNT3
Column: v1.xml-Table_3-Gene

Genes (11): CNMD COL9A3 GAPDH GRIN1 GRP KRT6A LEUTX MYL1 SP7 TNNC2 TNNT3
Column: mmc1.docx-1-Gene_Name

Genes (5): COL9A1 COL9A3 GAPDH PTN SP7
Column: mmc1.docx-2-Gene_Name

Paper: PMC13720798
